Paper: PMC11577849
Gene lists read by software from the paper's tables and supplementary files (Rummagene). Names were converted to human gene symbols, whatever the organism studied; row order is not kept.

Column: 13195_2024_1618_MOESM1_ESM.xlsx-Sheet1-Gene_symbol
Genes (429): RTN4, MTMR3, CRMP1, YBX3, NMNAT2, TARBP1, DHCR24, AKT1, NECTIN2, ATM, AR, GRIN2B, IGF1, A2M, GNG3, UNC5C, ATP6V1B2, ABCA7, SGIP1, KAT8, HSD17B10, PICALM, PGK1, CDK5, LEP, IGF2, ZFP36L1, FAR2, CDH2, TLR4, MTOR, EPHA5, NFKBIA, CALB1, NAE1, CTNNB1, RGS7, PIKFYVE, NRGN, TMEM14A, CAT, SCN8A, GABRA1, CDKN2B, MPO, CDK4, APP, SYP, ATP5F1A, NOTCH1, KIFAP3, SCN3A, NDUFA8, RELA, CD40, MAOB, NECAP1, DPYSL2, GATA1, MAPK3, RIT2, SLC30A4, NDUFAB1, NEFL, APOC1, TGFB1, SLC12A7, CALHM1, CA10, GSAP, ACHE, NDUFS1, BDNF, NUPR1, OGG1, CDK1, AXL, GPI, CASP8, PYY, PSAP, CSNK1A1, MEOX2, ATP6V1G2, CLU, ADAM17, GRAMD2B, SMAD4, F2, TSC2, SOD2, BIN1, PLK1, GRIN3A, BACE2, HSPB1, STMN2, NAMPT, STK24, PITRM1, NQO1, KRAS, APBA2, NGF, NCALD, PSENEN, TPP1, SNX10, APBB2, GAPDHS, HLA-DRB5, DDX39B, DYNC1I1, PAX2, CFTR, SORL1, NAP1L5, HPRT1, APBA1, SLC6A3, BCHE, KANK2, NDUFC2, PSEN1, FOXO3, ESR1, ENO1, HMOX1, BAX, CCK, SLC4A1AP, CASS4, TFCP2, ARC, SCARB1, COMT, CDKN1C, CD33, GRIN2A, SNCA, BACE1, ABCA1, INA, PGRMC1, PLCD1, S100B, TF, UBQLN1, IDE, NDUFB9, FOXO1, NAGPA, AMPH, SVOP, SNCB, RALYL, IL1A, CTSB, CXCR4, EWSR1, GRN, TP53, CIB1, LETMD1, BLMH, APBB1, TNF, PIN1, NDUFA9, SYT1, MT3, BEX4, PRNP, MTHFR, TOMM40, HSD17B12, SPG11, MS4A4A, SLC2A1, EIF2S1, FRMD4A, CTSD, AMFR, PSEN2, APH1A, EGFR, KCNIP3, TBC1D9, HRAS, NDUFS5, SMPD1, MME, ACE, GABRG2, VCP, ATP6V1C1, ATP5MC3, CDKN1A, UQCRC1, C9orf72, PLCG2, GABBR1, NRN1, TXNIP, BPTF, HMGCR, APH1B, SASH1, PCDH11X, PPP1R3B, COPS4, PCDH8, ABI3, PAXIP1, NCSTN, RCAN1, ATP5F1B, KIT, SLC6A4, RGS4, ATP2A2, MAL2, PTPN1, IL6, ST6GALNAC5, RAB3A, GABRD, EMP1, CD200, NELL2, APOE, PTEN, HBB, TLR2, CD44, APLP1, AURKB, CSF1R, VSNL1, PCSK1, DBN1, GLRX, LDLR, CHGB, HFE, SNAP25, OXCT1, CYP46A1, MAPK1, CDK5R1, GSK3B, SCG5, INSR, NPY, ADAM10, NDUFB7, MLLT11, APLP2, NDUFS8, CRH, BMP2K, NOS3, SIGMAR1, SCN10A, GRIN3B, COX5A, INS, SCN1A, BCL2, ERBB2, PI4KB, CHRNA7, BRAF, CD2AP, RIOK2, STAT3, ENC1, CR1, LRAT, CDKN2A, MAP2K1, SLC2A4, SERPINI1, GEM, NOS1, COL25A1, SYTL4, TGFBR3, IGF2R, CDC25B, COPG1, CHMP2B, BMPER, BSCL2, UBB, SCN11A, CASP3, PPARG, CHAT, LSM6, EPHA6, GPC1, SCN4A, MRPL15, GAD1, GPRASP1, MAPT, LRP1, IL1B, CASP2, ERMP1, NDUFB5, RCAN2, SERPINA3, IGF1R, PTGS1, CST3, CHRNB2, PIK3CA, PCSK1N, CYP2D6, MTMR6, MDH1, NRSN1, SLC30A6, VLDLR, CALM1, NDUFV2, CASP9, NME1, MS4A6A, GOT1, NEU1, EPHA1, CRYM, SV2B, MSR1, GABRP, AURKA, DOCK3, ITPKB, RPH3A, NSF, SCN7A, ACACB, DYRK1A, NDUFS2, SCG2, EXOC3L2, MMP9, CYCS, SQSTM1, AEBP1, RNF6, SCN2A, ATP6V1A, ABCB1, TPI1, MT-ND1, SMAD3, MASTL, AP2M1, CLSTN1, VEGFA, SCN5A, WWOX, BCL6, FIBP, PCP4, JAK2, AGER, CNTNAP2, AKAP11, CLTC, PLAU, GAD2, TERT, OLR1, RET, TRIP10, GSK3A, GRIN1, ATP1A1, UCHL1, CAMLG, ITM2B, RELN, SCN9A, TNFRSF1A, PTGS2, REG1A, NFKB1, GAPDH, CDK12, GABBR2, TFAM, YAP1, CBS, GRIN2D, SOD1, FGFR3, POLN, NR1H2, GDNF, TARS2, NDRG4, GRIN2C, FSTL1, KIF1A, TJP2, SST, CALY, BEX5, GAK, IQCK, DNM1L, TARDBP, TM2D1, NOTCH3, EIF2AK2, SETX, GFAP, PTPN11, XIAP, INPP5D, OGT, SLC14A1, PLD3, TREM2

Column: 13195_2024_1618_MOESM2_ESM.xlsx-Sheet1-Gene
Genes (218): CASP9, UCHL1, TNFRSF1A, LRP1, GPC1, GAD2, ABCB1, GSK3A, HMGCR, KIFAP3, PTGS2, CTSD, GAD1, CDK5R1, RET, APLP2, CRYM, OLR1, PTEN, NR1H2, NQO1, CDK5, YAP1, IL1B, TERT, MASTL, GOT1, DBN1, ATP5F1A, ABCA1, FGFR3, CDKN1C, HRAS, ABCA7, PPARG, AGER, GABRG2, S100B, CSF1R, ATP1A1, IL1A, NGF, NUPR1, HPRT1, PTPN11, GSK3B, COMT, APOE, PTGS1, RELA, AXL, CBS, CD40, IL6, ERBB2, AR, TGFB1, ESR1, CDK12, NFKBIA, DNM1L, SCN10A, TXNIP, NOS1, GRIN2D, TPI1, SCG5, AURKA, RIT2, TSC2, CDH2, CHRNB2, GRIN2A, APP, SCN1A, CHAT, CTSB, GEM, GFAP, DPYSL2, GATA1, APBB2, PIK3CA, MAPK3, NOTCH1, PLAU, SOD2, INS, MAL2, GPI, SMPD1, CD200, MAOB, GABRA1, AKT1, VLDLR, SIGMAR1, SCN5A, CD44, CALB1, HSD17B10, COX5A, SOD1, ATP6V1C1, JAK2, XIAP, ZFP36L1, SLC6A3, MAPK1, CDKN1A, APOC1, CFTR, IGF1R, MDH1, SLC2A1, MAPT, CASP2, MPO, STAT3, SQSTM1, EGFR, VSNL1, NAMPT, DDX39B, CASP8, BMP2K, INSR, NDUFS1, CXCR4, CST3, PCSK1, CAT, PTPN1, TF, MAP2K1, MTOR, CDKN2A, KIT, CYP2D6, VCP, VEGFA, EIF2S1, ATP5F1B, SMAD3, CDKN2B, PLD3, GRIN1, CRH, SYP, ACE, FOXO3, PIN1, CDC25B, SLC6A4, ATM, SCN9A, SNCA, ACHE, NOS3, CALM1, RGS4, GABBR1, KRAS, TFAM, MMP9, LDLR, FOXO1, RGS7, CHRNA7, LSM6, BCHE, CCK, NDUFA9, OXCT1, AURKB, TLR2, GRIN3B, GAPDH, PYY, TPP1, PLK1, LEP, BPTF, HBB, F2, TNF, SASH1, REG1A, BACE1, CTNNB1, BSCL2, SLC2A4, CYCS, SCARB1, BAX, GABBR2, CASP3, TLR4, IGF1, IGF2, NFKB1, CDK4, BRAF, BDNF, SMAD4, MTHFR, TP53, TJP2, GRIN3A, PRNP, CDK1, HSPB1, ADAM17, BCL2, NME1, ENO1, GAK, HMOX1
